Source: Rummagene, which extracts columns of genes from supplementary tables. Genes are given as human symbols even where the study used another organism, and not in the table's order.

Genes (6): CRP SPP1 TIMP1 TIMP3 TIMP4 TNFRSF11B
Column: v1.xml-Table_4-Unnamed_2

Paper: PMC3075824
